Gene lists read by software from the paper's tables and supplementary files (Rummagene). Names were converted to human gene symbols, whatever the organism studied; row order is not kept.

Genes (46): ACVR2A, AKT1, AP1S1, ARID1A, ARID5B, ATM, B2M, BRCA1, CASP8, CCAR1, CCND1, CD3G, CDH1, CDKN1B, CHD4, CTCF, CTNNB1, EP300, FBXW7, GATA3, HCFC2, KRAS, LARP7, LATS1, MAP2K4, MAP3K1, MORC4, NF1, NIPBL, PIK3CA, PIK3R1, PIK3R3, PPP2R1A, PRRG1, PTEN, RASA1, RB1, RNF43, RPL22, RPL5, RUNX1, SPOP, TAF1, TBX3, TP53, ZC3H13
Column: 12885_2020_Article_6684.nxml--Gene
Caption: mutations including SNVs and small insertions and deletions within 46 pre-identified genes of interest [**3**]  Mutated genes across age of onset groupsTP53PIK3CAGATA3TAF1PTENNF1ATMMORC4ARID1ANIPBLCTNNB1CDH1PIK3R1MAP2K4RB1PPP2R1AAKT1MAP3K1BRCA1CHD4EP300HCFC2RPL22RUNX1FBXW7ZC3H13RASA1CTCFACVR2AARID5BSPOPRNF43TBX3CCAR1CASP8LARP7CDKN1BRPL5KRASCD3GLATS1CCND1PIK3R3PRRG1B2MAP1S1

Paper: PMC7068998
